Source: Rummagene, which extracts columns of genes from supplementary tables. Genes are given as human symbols even where the study used another organism, and not in the table's order.

Genes (1352): DDX3X, HNRNPUL2, LY6G6F, NOP56, SBF1, RAB8B, MICAL3, PCBP1, USP24, RNF31, ZMYM3, PTAFR, DOCK5, GP5, AKT1S1, RAPGEF2, SVIL, STXBP2, MAST4, MTMR12, TOMM20, STIM1, SCUBE2, OXSR1, CEP170, RILPL2, TMEM134, R3HDM1, PIGK, DCAF16, VSIR, LRCH1, KLC2, DCK, KIFAP3, OSBPL1A, CDK17, ZNF185, TPMT, NHERF1, VAV1, GAS2L1, SEC16A, EEF1B2, UBAP2L, PFKFB2, MYADM, LASP1, UFL1, ANO6, ALAD, ZC3H12C, STAT3, ABCC4, SPTA1, STK38, CLTA, TUBB, ARHGEF12, ELMO1, SMC3, WRNIP1, CLNS1A, TSG101, PTPRA, EPN1, IRAG2, TG, RABEP1, BLOC1S3, MRTFA, LEKR1, BLTP1, CYTH2, DLGAP4, NEK9, SND1, SYTL4, SEC22B, RTN3, OXR1, DAAM1, PRKAR2A, CDC42EP3, AMPD2, PLCG2, HSPB1, DMWD, PLEKHA7, TBC1D10A, SARS2, PRR5L, TBC1D4, N4BP1, EMD, STAT5A, DMTN, CORO1C, SPRY2, TTC7B, PTK2, EPS15L1, NEXN, TBC1D9B, PATL1, CAMSAP1, CLASP2, SERPINC1, LSP1, LDHA, ESYT2, ASPSCR1, PLP2, KCNA3, RFFL, DIAPH1, EXOC3L4, M6PR, MRE11, IKBKB, PCK2, KIF2A, TGFB1I1, TYK2, COG5, CLEC2L, HECTD3, P2RX1, XPO1, DOK2, EHBP1L1, ITSN1, RGCC, CCNY, TMF1, PURA, PLEKHO2, AKT2, CMIP, CAMKK1, HDAC6, APOE, PIP4P2, PPP1R18, MAP3K4, LARP7, CANX, MBP, DBNL, STX12, MAP3K2, SNX24, HACD3, RAB11FIP3, DNAJB6, HNRNPK, MAP3K5, PTK2B, PAK2, RETREG2, AGTRAP, SLC2A3, SERPINB6, MAPK14, ILK, OSBPL11, LRBA, CEP131, RGS6, MAP2K4, TET2, PPP1CA, USP31, ARFGEF1, ARCN1, OSTF1, BNIP2, PRKAB2, SPTAN1, MAP4K5, MPRIP, NUDT3, STARD13, EPS15, USP47, TC2N, SORT1, SPTBN1, PLEKHG3, PSMD4, SEPTIN5, SNX5, HSD17B4, CLU, MIEF1, LDLRAP1, PDIA6, SHROOM4, IMPDH2, MAP4, TPM3, AKR7A2, EBAG9, PTPN11, TACC1, TARS1, NAPRT, ARHGEF18, SYNM, KIF13B, EVL, STK38L, ANKHD1, SNTB2, KIF3A, SMG9, BTK, PTDSS2, NUP214, PGM1, SNTB1, FNBP1L, DCTN2, FAF1, PLG, PRRT3, PEAK1, IFI16, AIFM1, PNPLA6, CMTM4, IRF2BP2, VPS50, SCAMP2, PEAR1, TUBB1, SEPTIN7, MFSD6, MAP2K3, BCR, STRIP1, APBA2, NCK1, CLASP1, PHACTR4, TLN2, COASY, CAD, PRKCD, ATXN2L, UTRN, PGD, ITGB1BP1, ERBIN, CBL, AVPR1A, MCTP1, SRRM1, NEDD4L, FCER1G, LY75, MACF1, SP110, CD84, IWS1, TOR1AIP1, DNAH9, FASN, FTH1, CSNK1D, HS1BP3, IARS2, WDR59, TOM1, SPECC1L, NCKIPSD, MTMR6, PCYT2, CRTC2, BRD3, CDK14, RHBDF2, PLXNA4, SKP1, SIPA1L1, ABI2, CAMK1, PROSER2, SEPTIN4, TNFRSF14, JPT2, BICD1, RAB12, DDX55, MGLL, CRTC3, RBM15, GLS, KXD1, COPA, ATL1, SUSD3, WASF2, SCAP, MYCT1, PI4KA, FGG, HPS5, CD2BP2, SHANK3, PRDX6, STIP1, TRIOBP, SPMAP2, TCEA1, PGRMC1, SKIL, PLEKHA5, PKP2, EIF5B, C2CD5, CTNND1, PPFIBP1, VIPAS39, ARHGEF6, ABL1, CLIP2, EXOC1, FAM133B, RALBP1, ATG2B, MARCHF2, STX4, CDC26, GBF1, R3HDM2, ATP2B1, ARHGEF7, FGD3, BCLAF1, NIBAN1, USP16, BCKDK, FLII, PLPP6, SQOR, VPS13C, FGA, CABLES1, CSRP1, TBC1D5, PUM2, LCP2, STK11, STARD3NL, WASF1, GRAMD1A, CXCR4, SMTN, SSH1, TLE3, CLTC, SRRM2, AAK1, ABCB6, HBB, PKN1, CAPN1, NOP58, PIEZO1, MTDH, THBS1, USP14, SERINC1, MPP1, TJP2, ATP2A2, KIDINS220, AXIN1, WAS, RABL6, RAB11FIP2, GOLGB1, RNF223, SLAIN2, RB1CC1, ACSS2, EXOC7, SYNJ1, TCP1, IRS2, SNAP29, ACTR10, RANBP3, SSR3, RGS14, GAB3, SH2D4A, MARK3, TEX2, PTPRC, ARFGEF2, MS4A1, PRKCA, RALGAPA2, TOM1L2, PLCB2, ARK2N, PUS1, DPYSL2, DTD1, HSP90AA1, STON2, PML, C1orf198, MTMR10, SMIM5, TFE3, SLK, CLN3, RIPK2, EIF4G3, SNX2, BRAF, STOM, TP53RK, MON2, ATAD3A, ARHGAP27, CFL1, PDE3A, TBC1D23, CTTN, VCPIP1, ADRA2A, PPP1R9B, ATG4C, STAMBP, ARHGAP25, PI4KB, EIF2S1, EEF1D, HPS4, KRT5, BORCS6, ARHGEF10, FN1, ACAD9, ROCK2, CDS2, STK39, SCYL2, SMCR8, SEMA4B, ARHGAP35, ABI1, DNAJC6, OSBPL7, RMDN3, TMEM192, PDS5B, AFAP1L2, PLXNB3, EIF3G, PIKFYVE, RUFY2, PTPN7, VTI1B, RAB30, DGKG, UBE2O, LYPLA1, STRN4, CNGB3, DKC1, WDR11, SMAP2, GATAD2A, SPAST, CRKL, ARHGEF2, DUSP22, ARHGAP4, LMO7, UBR4, CDK16, EIF4ENIF1, DCP1A, BAG6, TBC1D1, GIT2, MTMR14, RAF1, ESAM, ALDOA, DNAJC5, IL6ST, FAM117A, RASGRP2, HAUS6, CLDN3, ARPC1B, DHX29, ITGA2B, CRK, SH2D3C, TRIP10, ESYT1, ZC3HAV1, SPHK2, CDK12, NUMB, ZC3HAV1L, STX11, SELENOP, DAPP1, DMXL1, MYH9, KLC4, LIPE, PPIF, SIK3, SAV1, PRRC2A, RAP1GAP2, LATS1, WNK1, DOCK11, CDK18, WDR1, YRDC, STXBP5, ARHGAP21, LAT2, SPECC1, CARMIL1, GAPVD1, DNAJC28, STMN1, NCKAP5L, PTPN12, SPAG9, RELCH, PLEKHF2, MARK2, MEF2D, IRAK4, PHACTR2, PPFIA1, LAT, YWHAZ, NCK2, TRAFD1, MAP1B, ALB, ARRB1, VPS4B, PURB, PECAM1, ABCF1, MMRN1, KANK2, PFN1, LNPEP, MMACHC, PGLS, USP15, SH3PXD2A, PSIP1, PTPN1, ANKS1A, MTMR2, UBE4B, MCM3, LRRC8D, TOMM70, SRSF2, PSEN1, TRIM3, NSUN4, RNASEH2A, KIF1B, TOM1L1, FRYL, USP6NL, LARP1, PARP4, C1orf116, CYLD, PCNX3, BCAS3, FKBP5, DENR, MYO18A, PGM2L1, SQSTM1, LIN54, SMIM1, IL16, PPP1CB, INPP5F, ASAP2, FBXL20, GDAP1, MYO5A, AFTPH, PRKACA, BICD2, SH2B2, RIPOR2, EXOC4, FYB1, DYNC1I1, SSH3, ATAT1, DOCK1, CCS, NAP1L4, ATP11A, LRP12, MAVS, MEPCE, RBM17, MYO1H, CTPS1, TMEM40, PTPRJ, PIP4P1, ABCA7, ABLIM3, FLCN, ANKIB1, KLC1, TPD52L2, APPL1, DNM3, SSH2, REPS2, BIN2, GAB2, STK10, TLN1, MYO1C, RAB4B, RETREG3, MAP3K11, ERC1, PKN2, SF1, BET1L, UNC13D, AP1S2, SCARF1, LRCH3, ORAI1, CCDC25, LRRC7, TAOK1, TRPM7, CARD9, WIPF1, ATP7A, RTN1, ARF4, PPIP5K1, MYO9B, SMARCA5, RBM33, TPST2, PSD4, VCL, PLEK, SH3KBP1, PCM1, VPS11, EIF4G1, KPNA4, SPP2, TMEM94, CTDSPL, DOCK7, APEH, MVD, CD99, TMC8, KAZN, OSBPL6, FRMD8, ITPRID2, PACS2, ATXN2, CAPZB, SNX17, TMEM176A, GP1BA, NAA15, LIMS1, DOK1, HUWE1, THUMPD1, ENSA, C2CD2, CARHSP1, SCFD2, ZNRF2, TMUB1, ANKRD28, PHKA2, PABIR1, LRRFIP1, STK4, UBXN7, ADCY6, IKZF1, TKT, NUCKS1, GPS1, SAMD14, CLEC16A, KIF13A, GORASP2, DENND2C, HSPA1A, RIN1, SLC26A6, PTGER4, FAM53C, WDR44, SLC35D3, IMPA1, FERMT3, SEPTIN6, PSMD11, TAOK3, PDAP1, PACS1, EIF4B, ACLY, STT3B, GFPT1, ADORA2A, SGTA, SEMA4D, LYN, TALDO1, CSNK1G3, ITPR1, PPP1R12A, PFKP, USP19, GRK5, PALM2AKAP2, DNM1, DGKH, CRACD, PHKB, UIMC1, SLC4A2, TANK, WASHC2C, CASKIN2, THRAP3, ZC3H18, MAPKAPK2, DENND4C, CLDN5, GOLGA4, SH3BP1, JCAD, LCT, GCSAML, CTDP1, NMT1, EPB41, EPB41L3, PRICKLE2, CHMP3, RAB10, SPN, STK3, C1orf226, RGL2, ZYX, LARP1B, RASAL3, ABL2, EEF2, C2CD2L, MAGED2, ANKRD13D, ARAF, RTN4, MPIG6B, CXorf38, WWC3, TMOD3, SCAMP3, MINK1, RASA1, RPS6KA3, MRPS16, ZFYVE19, HERC1, USP5, MTPN, IRAG1, PLA2G4A, PFKL, NAGK, PKP4, VPS13A, IL17RA, RNF25, RANBP1, TACC3, HSPH1, FGB, MAP1S, STAT5B, PDZD2, STX7, ANAPC1, PRKAB1, STAT1, BCL2L13, EDC4, CCDC88A, FMNL1, AHNAK, GRB10, NEK4, RABGEF1, ATP2A3, CDC42BPB, AKAP19, PLEKHG2, KSR1, INF2, FRY, DOCK10, PSMB10, FLOT1, SHC1, DCTN4, AP1S1, GAPDH, GMIP, SH3GL1, PARP9, TOR4A, NFATC3, CMTM6, DAB2, TAB3, PPP6R3, CA2, FGFR1OP2, LIMA1, OSTM1, ASAP3, PDCD4, TUT7, CIAPIN1, MAP4K4, PDCD5, VPS13D, ADD3, LPAR5, SKIC2, MTSS2, SGPP1, ZZEF1, NEMF, ITGB1, CCDC6, ENO1, PRPSAP2, PDK1, LSM14A, HTT, NCOA7, APOF, LATS2, HEATR5B, TBXA2R, F11R, PARP10, LRMDA, USP20, EIF3K, PDLIM1, ZFPM1, PDZD8, MYO9A, CD244, SYNRG, BNIP3L, ANKRD54, RIPOR3, HECTD4, ZDHHC5, CHD4, NRBP1, SCAF11, KIAA0930, USP8, TBC1D10B, DOCK2, REEP4, ABCC5, GSR, WASHC2A, RNF34, LARP4B, DBN1, MICALL2, NEK1, CSNK1G1, NAP1L1, TTLL12, SLC35H1, NT5C, SEC62, GP1BB, TRAPPC12, ABLIM1, C16orf54, PLEC, MAP1A, TULP4, CLIP1, UBE2J1, TBC1D25, RGS19, KALRN, DUSP28, PICALM, GRK6, PANK2, PDLIM7, ARHGEF3, ITIH2, ACIN1, CLDN12, MIA2, PPP1R3F, RASAL2, STRN3, PTPN6, CD99L2, ALS2, XPR1, SLC9A1, PAK4, CUL4A, EML3, PPP1R3D, BET1, AKAP13, GSN, STX16, F5, MTFR1L, AHSG, ZFAND2B, LYST, CYFIP1, PLCB3, HYCC1, TMEM163, PLXDC2, PLEKHO1, SCAF1, PEA15, CNST, IKBKG, USP39, LRRFIP2, PAXX, EFR3A, ZSWIM8, MAPKAP1, UCHL3, CENPA, NSF, CDC23, ADD1, TRAPPC10, DOK3, ROCK1, APOA4, PPP1R12C, AGAP2, RAB3IP, CALD1, G3BP1, ADAM17, VPS51, RICTOR, ARHGAP6, HMGCL, MAGI3, RALGAPB, ARHGAP1, MAP3K8, PAG1, WDR62, LSM12, OTOP3, C19orf33, FKBP15, NFATC2, CTPS2, HDLBP, FYN, INPP5D, BZW1, TMEM11, MTMR3, GRAP2, F13A1, STRN, MAP2K2, MFF, DNM1L, PDLIM5, BANK1, LPIN2, TWF2, CNOT10, PPBP, DEF8, DNAH3, MECP2, RASA3, GPSM3, NAPA, TNS1, GPI, EIF4H, GPATCH8, PMPCB, SRC, HNRNPC, PARVB, PAN3, ATG9A, IGF2BP2, GRIPAP1, BIN1, DENND1A, MYO18B, CAVIN2, ULK1, TNIK, PHLDB1, ARHGAP18, KRT2, ARAP1, ATG16L1, ARHGAP32, FAM117B, PRRC2C, GSS, SAXO6, ATP5F1A, UBASH3B, RAB8A, ANK1, SKAP2, DGKD, PA2G4, ATP11B, GLCCI1, PCNP, STRIP2, MAP3K7, NDE1, NF1, SNAPIN, EIF2S2, AP3D1, KNG1, PRKAR2B, TEX14, PSMD2, TSPAN32, JOSD1, SPIRE1, G6PD, MAP2, ZDHHC20, RABGAP1, ARHGAP15, GIPC3, VDAC1, ARHGEF17, PCSK9, TSC22D4, JAK3, PRKCQ, TAGLN2, FBXO42, ECM2, TMEM9, DENND4A, CCNYL1, SMC4, PRKCB, HEXIM2, TPI1, PSMA2, SOS1, LRRC47, TMEM63A, DNPH1, SNCA, TMX1, CYB5R3, SIK2, BABAM1, PBX2, CHMP2B, RAP1GDS1, PSMA5, CHMP7, CASS4, MTSS1, RAB7A, C3, EFNB1, ITPKB, BLOC1S4, EHBP1, TESK2, TMEM63B, HSPA8, SAMD4A, TRPC6, WBP1L, GMPS, PABIR2, UFD1, CTNNA1, NPL, GIGYF2, MINDY1, RRAS2, MYCBP2, HDGFL2, TTYH3, UBL7, PSMA3, PABPC3, EIF2A, KMT2C, TMCC2, OTUD5, TWF1, SLC2A13, LGALSL, MICAL1, ATG4D, MADD, GTPBP1, IQGAP2, APOL1, CDC42BPA, ADAM9, SEC31A, RAB27B, MAPK8IP3, PTGES3, DLG4, MFSD2B, SLBP, TMBIM1, HYCC2, UBAP1, VPS26B, GIGYF1, CD226, GMPR2, PPP1R37, DENND3, CLN6, INPPL1, FIP1L1, RGS18, ITSN2, SIPA1, ATP8A1, ANK3, C17orf75, RPS6KC1, TNIP1, IGF1R, FHOD1, BACH1, PRUNE1, PRKG1, FRMD4B, TSC2, DCLK3, KRT13, TSC1, PDHA1, YBX1, C6orf89, VASP, LMNA, PIK3R6, PIP5K1B, UBAC1, ARHGAP10, ARPC5, PKM, OPTN, ABHD17B, PRKD2, DYNC1LI1, LACTB, MICALL1, CAP1, MSN, CCM2, RBSN, RADIL, MTM1, FLNA, SLTM, CHMP6, PITPNM2, CCDC9, PI4K2A, YOD1, IPCEF1, UNC45A, PIK3C2A, WDR20, APRT, EIF4G2, PRKAA1, PARD3, DLST, WDR13, VAMP4, APOB, KPNA3, TJAP1, SCRIB, ITGB3, CCDC92, AMOTL1, PPP1R35, NFATC1, MAPKBP1, PPP1R3E, PTPN18, MYLK, TNRC6B, STK11IP, HDGF, RALGAPA1, PRKAR1A, PPP1R14A, TREML1, HSPD1, SLA2, ACACA, PHACTR1, TEC, RASGRP3, NBEAL2, MYH10, CUL4B, SNAP23, HTR2A, RFLNB, SLC16A7, F2RL3, RUBCN, LIMD1, CDKN1B, SELP, JPT1, SF3B2, EIF2B5, PFDN4, OPHN1, MIGA2, SNX29, TBC1D14, PRKACB, ASAP1, CDH6, CLIC1, CD2AP, TEX264, CAMKK2, GIT1, LSR, SH3BP5L, NOS1AP, TRAF7, ADAM8, KRIT1, SMARCC2, EHD1, SPATA2L, LUZP1, SETD5, KRT1, AGFG1, SPRED2, EVI5L, EVA1B, FCHO2, OSBP, SOS2, MKNK1, ASMTL, MAP4K2, SRGAP2, RIPOR1, SZRD1, PCYT1A, AP2M1, EIF4EBP2, TPM1, WDTC1, DOCK8, FAM91A1, ARHGAP12, OSBPL3, AFAP1, PPIP5K2, MAP3K1, TBC1D15, RSU1, RIC1, HDAC7, MLC1, PGM2, VDAC2, PSEN2, WDR77, STOML2, PPP3CB, C1orf56, TAB2, NUDC
Column: 41598_2020_68379_MOESM1_ESM.xlsx-C4_P7_Phospho-proteome-Gene
Caption: 3,917 (C2, P2,6), 3,859 (C3, P3,4), and 1,957 (C4, P7) unique proteins (Suppl. Datafile **S1**)  Datafile S1

Genes (309): PARVB, TESK2, MAPKAP1, GIPC3, STXBP5, CLDN5, EFNB1, KPNA6, ERBIN, TMUB1, NCK1, GAPVD1, PHKA2, LAT2, RNF31, ACIN1, AMPD2, TCP11L1, NEXN, MARK3, VASP, HUWE1, ANKS1A, FCER1G, NDE1, TBC1D23, ROCK2, VCL, PLCB2, CPEB4, SLA2, DOCK10, SEMA4B, TBC1D4, PCNX3, GAB2, STIP1, TXLNA, EXOC3L4, RFLNB, SEC31A, TAOK1, ARHGAP25, CAPZB, PACS1, PEAR1, C2CD5, BORCS6, SLC9A1, DMWD, BLOC1S4, WIPF1, TLN1, MYLK, ZNF185, FAF1, FKBP15, ARK2N, NEK9, DTD1, GAS2L1, NBEAL2, DGKG, RNF25, MTFR1L, PLPP6, PFKFB2, TBC1D1, DMTN, PAK2, FLNA, LARP1, TNS1, TC2N, BLTP1, LIMD1, TBC1D9B, KCNA3, UBXN7, CASS4, PANK2, PABIR2, FHOD1, MAP3K2, ARHGAP18, SEC22B, SVIL, RGCC, STK10, SCAMP3, FAM117A, JPT2, IQGAP2, LASP1, ARHGEF2, DBNL, ARHGEF12, HTR2A, TBC1D10B, TMEM94, KLC4, ESAM, CDK17, DENND4A, RETREG2, CDC42BPA, PPP1R3E, RGS18, MINDY1, DNAJB6, ENSA, SV2A, FRYL, SYTL4, RAPGEF2, C1orf226, MYH9, PRKCD, TSG101, TPM1, SHROOM4, CLASP1, DBN1, EIF4B, KALRN, RALGAPA1, PLEKHO2, SOS1, MEF2D, INF2, BIN2, ARHGAP21, PPP1R12C, PIKFYVE, SRC, TJAP1, PPP1R14A, AGAP2, EXOC1, ABCC1, ARFGAP2, HTT, SLAIN2, SNX17, IRAG1, NEK4, EIF4G1, PDE3A, PDS5B, ARHGAP6, ROCK1, BCR, CTTN, EIF4EBP2, PIP5K1B, PITPNM2, PROSER2, SMTN, ZC3HAV1, ZNRF2, PSMF1, KANK2, DOCK7, SH3PXD2A, ASAP1, RIPOR3, ABL2, PHKB, DENND4C, REPS2, C1orf116, UFD1, TJP2, RALGAPB, LPAR5, CLEC16A, CEP170, ILK, CDK16, STK38, MAP3K11, DGKD, SPN, PGM2, ITPRID2, PRR5L, CARHSP1, PLEKHF2, TBC1D14, TOR4A, LIMS1, UBASH3B, TGFB1I1, LSP1, SEC16A, CCDC88A, PDCD4, WWP2, MAPRE2, TBC1D5, SPIRE1, TMEM163, PRRC2A, FAM110A, STOM, CRACD, CABLES1, CAMSAP1, MINK1, CCNY, KIF13B, MYO9B, CRK, INPP5D, ABLIM3, JAK3, CDIP1, ALS2, SH3GL1, CD84, FGA, ADD3, ARHGEF6, SIK3, STIM1, CCDC9, SSH3, TPD52L2, ZYX, ITSN1, CLEC2L, ADAM22, PTPN12, GRAP2, AP3D1, FRMD4B, C6orf47, TACC3, DOCK5, DYNC1I1, CCS, RHBDF2, OSBPL11, OSBP, HNRNPK, EHBP1L1, ARHGEF10, CXCR4, MSN, GCSAML, PTPN18, FMNL1, TNIK, PLEK, IRAG2, UBE2J1, PPP2R5A, C3, CLN6, SCYL2, ANKIB1, EVA1B, PLCB3, RASGRP2, F11R, STMN1, GAB3, IRS2, BCL2L13, HNRNPC, SPECC1L, MYCT1, KLC1, PPIP5K2, WAS, EIF2S1, ARAF, HYCC2, EHD1, ZC3H12C, CNST, INPPL1, PLEKHO1, TRPC6, ANKRD28, PDLIM5, PHLDB1, STON2, TMEM40, RFFL, EDC4, ABI1, ARAP1, PRKAR2B, GIT1, LAMTOR1, SNTB2, ATAT1, SSH1, ADRA2A, AFAP1L2, PKM, DAPP1, DNM1L, COG5, ARFGEF1, FTH1, MTSS1, SCARF1
Column: 41598_2020_68379_MOESM2_ESM.xlsx-All_regulated-Gene
Caption: phosphopeptides, of which 146 (263) were upregulated and 192 (190) were downregulated (Suppl. Datafile **S2**)  Datafile S2

Paper: PMC7347634 (part 3 of 3)
